Gene lists read by software from the paper's tables and supplementary files (Rummagene). Names were converted to human gene symbols, whatever the organism studied; row order is not kept.

Genes (9): ASXL1 DNMT3A FOXO1 FOXP1 IKZF3 KLF2 SUV39H1 TCF7 TOX
Column: thnov15p3345.nxml-Table_1-Transcriptional_and_Epigenetic_Modifications

Paper: PMC11905144
